Gene lists read by software from the paper's tables and supplementary files (Rummagene). Names were converted to human gene symbols, whatever the organism studied; row order is not kept.

Genes (315): KLHL24, H2BC9, CXCL6, MAFF, CYP26A1, H3C4, ARL5B, AKAP8L, SGK1, ZNF557, TEX14, TMEM79, PCDH19, YARS1, GADD45A, GAS1, SLU7, HMOX1, MCL1, KPNA4, BRINP3, DEPP1, HSPA1L, HOXB3, PSPH, ARRDC3, TIMP2, KLF5, ELOVL7, EID3, PLAC1, H2BC12L, INSIG1, BCL2L11, INHBE, RSL1D1, EPHA7, ASNS, MDM2, DNAJC3, DPYSL4, EID1, LPCAT4, XRN1, HNRNPU, PTX3, NACC2, PRSS23, PHOSPHO2, IRAK2, MED26, STYK1, CREB5, TRIB3, YTHDF3, G0S2, BCL11B, MARCKS, CCDC88C, ZNF101, RP9, DNAJB9, TNFRSF10D, SLC8A1, EPB41L5, HOXA5, DPH6, BAG3, EIF1, STC1, TMT1B, STK17B, RPL37, HOXA1, PCK2, YPEL2, PTGR2, NEB, H2AC17, ZC3H8, KLHL28, TAC1, AFF4, DNAJB1, ELL2, PAPLN, RAB39B, ARIH1, PEX11B, HOXA2, PPP1R15A, H2BC12, EGR1, KRCC1, RNASE4, NKX3-1, MN1, MYADM, SORBS2, NUP58, H2AC6, B9D1, RGCC, FAM241B, UACA, RLIM, COL4A5, PRELID3A, BCHE, RPUSD3, STK17A, SESN2, YRDC, BTN3A2, TRA2A, DLL1, KLF4, IGFBP5, GCLM, SHISA2, TIPE1, PSAT1, PTGS2, ZNF329, CEBPG, FGF18, MAML3, SPRYD4, DDIT4, UBFD1, RND3, KCNJ12, TRIM4, C21orf91, CDKN1A, MAP1B, COL2A1, CHAC1, RC3H1, CYP1B1, PMAIP1, SOHLH2, PIGV, VEGFA, ARK2N, ETV5, KIF20A, ZNF256, CCND1, SBF1, AGRN, HAND1, AJUBA, FOS, RHEBL1, DDIT3, TMF1, SNRNP48, JDP2, LRRIQ3, LRRC34, N4BP2L1, MAFG, EPG5, ZBED3, SOX2, ATOSA, CCL20, RUNX2, ALAS1, ZNF654, PIF1, PLK2, TMEM255A, CXCR4, SALL2, LGR4, XBP1, MXD1, VPS8, YPEL5, HOXA13, KRABD4, LYSET, ZNF512B, CDKN2AIP, TRIM69, UBALD2, ASB7, SCAF4, SOX12, RGS2, ZFAND2A, NR2F1, MAP1LC3B, MAF, FASN, ELK3, SLC30A1, ALDH8A1, ARID5B, TMEM100, FOSL1, CHD2, ARSK, HSPA2, POU3F2, ZNF583, ZFP69B, ZFAND5, JMY, PPA2, HERPUD1, IFRD1, CTH, LSMEM1, CHM, SLC6A9, MFSD2A, H2BC5, MMACHC, TUFT1, GOSR2, PTGER4, SOSTDC1, SLC6A13, MED10, NXF1, HSD17B1, SEC31A, KLHL11, SLC7A1, IER3, HOXB13, ATG10, GCNA, CREBRF, TMEFF2, TMEM250, PCDH7, SLC1A4, MAP2K6, BIK, RSAD1, STC2, HAPSTR1, RTL8A, FAM13C, C1RL, TRERF1, SQSTM1, ALDH1L2, ZNF383, RIT1, ADM, PBX1, GADD45B, DUSP5, KLHL21, TES, USP37, TSC22D3, DUSP1, KLHL41, PCDH8, COA1, ITGB8, BDH1, ZNF473, SERTAD1, SDE2, PHACTR3, GALR2, TMEM116, ASXL1, ZNF430, CARS1, JADE2, S1PR3, TMT1A, FZD7, CD14, ZFX, HSPA6, ATF3, AOC2, GABARAPL1, NIBAN1, CEBPB, TENT5C, PPP3CB, OSGEPL1, TAF15, BRPF1, CTBP1, IFIT1, RPL27A, VLDLR, TNFRSF10B, COX19, OGA, LPXN, PELI1, SLC20A1, MT-ND6, HBEGF, ISL2, TXNL4B, EIF5A2, BHLHE41, SLC7A11, WNT5A, PDRG1, PLAT, ZBTB21
Column: pone.0015479.s005.xls-G508_4_hm-3_Gene_Symbol
Caption: genes. Interestingly, the number of genes affected by EerI was significantly smaller (Figure 4a; **Table S1**)  A list of genes whose expression is significantly affected by EerI or 5-NA. (Fold change >1.5, p value <0.05 from a biological replicate)  Click here for additional data file

Paper: PMC2993181
